Source: Rummagene, which extracts columns of genes from supplementary tables. Genes are given as human symbols even where the study used another organism, and not in the table's order.

Genes (10): LIPC GALNT2 LCAT LPL APOB TRIB1 GCKR ABCA1 CETP ANGPTL3
Column: v1.xml-Table_2-Nearest_gene_of_interest

Paper: PMC2827864
